Paper: PMC3583798
Gene lists read by software from the paper's tables and supplementary files (Rummagene). Names were converted to human gene symbols, whatever the organism studied; row order is not kept.

Column: 1477-7827-11-9.nxml--Gene
Caption: [Dalian] Co. Ltd, Dalian, China. Gene-specific qRT-PCR primers were used as listed in Table **1**  Primers used for qRT-PCRSET(mouse)GAPDHStARCYP11A1CYP17A1HSD3B2
Genes (5): GAPDH CYP11A1 SET CYP17A1 HSD3B2
